Paper: PMC10713875 (part 1 of 6)
Source: Rummagene, which extracts columns of genes from supplementary tables. Genes are given as human symbols even where the study used another organism, and not in the table's order.

Column: CTM2-13-e1503-s003.xlsx-naiveCD8T_PDDMvsH-Table_S3_List_of_differentially_expressed_genes_in_PDDM_compared_to_healthy_individuals
Caption: and PDDM, we investigated the DEGs for each cell type (Figure 2A and Tables **S3**)  Supporting information  Click here for additional data file
Genes (539): AAK1 AASDHPPT ABCD2 ABHD14B ACTB ADORA2A ADPRM ADSL AGGF1 AHNAK AHSA1 AK5 ANKHD1 ANTKMT ANXA1 APBA2 APBB1IP APOL6 ARF5 ARHGAP25 ARHGDIB ARHGEF1 ARHGEF18 ARID5A ARL5A ARL6IP1 ARPC1B ARPC5 ARPP19 ARRDC2 ARRDC3 ASCC3 ATF7IP2 ATP11B ATP5F1E ATP5MC2 ATP5ME ATP5MG ATP6V0C ATP6V0E1 ATP8A1 ATR ATXN7 ATXN7L3B BACC1 BCL11B BCL2A1 BDP1 BIN1 BIRC6 BMI1 BOD1L1 BPTF BRD1 BST2 BTF3 C18orf32 C1orf56 C21orf91 CALCOCO2 CALM1 CAPRIN1 CARS1 CAST CBL CCND2 CCND3 CCNI CCR7 CCT5 CD37 CD3E CD46 CD48 CD55 CD69 CD8B CDC42EP3 CDC42SE1 CDK12 CDK2AP2 CELF2 CENPK CERS6 CERT1 CHD2 CHD4 CHORDC1 CHURC1 CIAO2A CIAO2B CIAPIN1 CIRBP CITED2 CITED4 CLIC1 CLTA COA6 COA8 COPB2 CORO1A COX16 COX6C COX7C CPSF2 CRIP1 CRYBG1 CSNK1A1 CTSW CUTA CWC25 CXCR4 CYTIP CZIB DAZAP1 DDIT4 DDX23 DDX39B DDX3Y DDX46 DDX5 DENND11 DENND2D DMAC2L DNAJA1 DPY30 DSEL DUSP1 DYNLL1 DYNLT1 EEF1A1 EEF1D EEF1G EGLN2 EIF1AY EIF3E EIF3F EIF3H EIF3L EIF4A1 EIF4A2 EIF4EBP2 EIF4EBP3 EMB EMP3 ERCC5 ERVK3-1 ETS1 EVI2A EVL FAM174C FBXO32 FKBP2 FKBP5 FKBP8 FOS FOSB FTH1 FXYD5 G3BP1 GABARAP GADD45A GBP2 GBP3 GBP5 GGNBP2 GIMAP1 GIMAP2 GIMAP4 GIMAP5 GIMAP7 GLS GNG10 GPATCH2 GPR174 GPS2 GPSM3 GRAMD1A GTF2I GYPC H1-2 H1-3 H1-4 H2AC20 H2AC6 H2AZ1 H3-3A H3C4 H4C3 HBA2 HBB HERPUD1 HEXD HIVEP2 HLA-C HMGN4 HNRNPA1 HNRNPL HNRNPUL2 HSD17B11 HSP90AA1 HSP90B1 HSPE1 ICAM2 ID2 ID3 IER2 IER5 IFI44L IFITM1 IFRD2 IGFLR1 IKZF1 IL10RA IL10RB IL32 IL6ST IL7R INPP4B IPO7 ITGA4 ITGB1 ITK ITPR2 JPT1 JUNB KAT6A KAT6B KDM5B KLF2 KLF3 KLF9 KLRK1 KMT2A KRTCAP2 LAPTM5 LARS1 LCP1 LENG8 LEPROTL1 LIMA1 LIMD2 LIME1 LMAN1 LNPEP LPIN2 LRRC75A LSM10 LSM8 LSP1 LTB LUC7L2 LY6E LY75 LYAR LYSMD2 LYST MACF1 MAP3K1 MAPK14 MCUB MDFIC MDP1 MICOS10 MICOS13 MIF MOB1A MRFAP1 MRFAP1L1 MRPL27 MRPL51 MRPS24 MRPS28 MRTFA MT-ATP6 MT-CO1 MT-ND1 MT-ND2 MT-ND3 MT-ND4 MT-ND5 MT-ND6 MTLN MTOR MTPN MYC MYL6 MYLIP NAP1L1 NCBP2AS2 NDFIP1 NDUFA13 NDUFA3 NDUFA7 NFKBIA NFKBIZ NGRN NME2 NNT NOC3L NOP10 NSA2 NUAK2 NUFIP2 NUP42 OAZ1 OBI1 ORAI1 OSBPL11 OSBPL8 PABPC1 PAGR1 PAXBP1 PDE4B PET100 PGGHG PIK3IP1 PIK3R1 PIM1 PIM2 PLAAT4 PLCG2 PLSCR3 PNP PNPLA2 PNRC2 POLD4 POLR2C POLR2J3 POLR3D POP7 PRDX6 PRKDC PRR5 PSMA2 PSMA5 PSMA6 PSMA7 PSMB10 PSMB9 PSMD9 PTPRC PWWP3A RAB10 RAB4B RAB5IF RAD50 RAPGEF6 RASGRP1 RASGRP2 RBIS RBM27 RBM3 RBM4 RESF1 RETREG1 RGS10 RILPL2 RNASEK RNF125 RO60 ROCK1 RPL11 RPL12 RPL13 RPL13A RPL14 RPL15 RPL17 RPL22 RPL23 RPL23A RPL26 RPL27 RPL27A RPL28 RPL29 RPL3 RPL30 RPL31 RPL32 RPL34 RPL35A RPL36 RPL36A RPL37 RPL37A RPL38 RPL39 RPL4 RPL41 RPL5 RPL6 RPL7 RPL8 RPL9 RPP21 RPS11 RPS12 RPS13 RPS15 RPS15A RPS16 RPS17 RPS18 RPS2 RPS20 RPS21 RPS24 RPS25 RPS27 RPS27A RPS28 RPS29 RPS4X RPS4Y1 RPS5 RPS8 RPS9 RPSA RSBN1L RSL1D1 RWDD3 S100A11 S100A4 S100A6 S100B S1PR4 SAMD1 SAMHD1 SARAF SARNP SATB1 SELENOH SELL SEPTIN1 SEPTIN11 SEPTIN2 SEPTIN6 SEPTIN7 SEPTIN9 SESN3 SETD2 SETX SF1 SF3A2 SFXN1 SH3GLB1 SHFL SHPRH SIRAL2 SIRT1 SIT1 SLC12A6 SLFN5 SMARCA5 SMARCE1 SMG1 SNX9 SOCS1 SOCS3 SP1 SPECC1L SPN SPTBN1 SRCAP SRSF5 STK26 STX16 SYNE2 SYTL3 TAGAP TASOR TASOR2 TGIF1 TIMP1 TIPE2 TLE5 TLN1 TM9SF3 TMA7 TMBIM4 TMC6 TMED5 TMEM123 TMEM204 TMEM35B TMSB10 TMSB4X TNFAIP3 TNFAIP8 TNFSF8 TOB1 TOB2 TOMM22 TOMM5 TOMM6 TOP1 TPR TRANK1 TRAPPC5 TRIM44 TRIM52 TRIM59 TRIP11 TSC22D3 TTC3 TUBA4A TUG1 TXK TXNIP TYW3 TZMP1 UBALD2 UBE2V1 UBTF UGP2 UQCRB USP9Y UTRN VAMP2 VSIR WDR82 WIPF1 XBP1 YWHAZ ZBTB11 ZBTB16 ZBTB20 ZFP36 ZFP36L1 ZFP36L2 ZGPAT ZNF141 ZNF217 ZNF585A ZNF737 ZNF770 ZNRD2

Column: CTM2-13-e1503-s003.xlsx-naiveCD4T_PDDMvsH-Unnamed_0
Caption: and PDDM, we investigated the DEGs for each cell type (Figure 2A and Tables **S3**)  Supporting information  Click here for additional data file
Genes (1733): AASDH AASDHPPT ABCD2 ABCF1 ABHD14B ABHD3 ABLIM1 ABRACL ABTB1 ACAP2 ACBD3 ACIN1 ACSF3 ACTB ACTR2 ACTR3 ADA2 ADCY7 ADNP ADPRM ADSL ADTRP AFTPH AGFG1 AGGF1 AHCTF1 AHCYL1 AHNAK AHSA1 AIDA AIMP1 AKAP11 AKAP13 AKAP17A AKAP9 AKT3 ALYREF AMMECR1 ANAPC11 ANKHD1 ANKIB1 ANKRD12 ANKRD13A ANKRD17 ANKRD26 ANKRD36B ANKRD36C ANKRD49 ANKRD55 ANP32E ANXA1 ANXA11 ANXA5 AP2B1 AP3B1 AP5M1 APBA2 APBB1IP APC APOBEC3G APOL3 APOL6 APPL1 APRT AQP3 ARCN1 ARF3 ARF5 ARFGEF1 ARGLU1 ARHGAP15 ARHGAP25 ARHGAP5 ARHGDIB ARHGEF1 ARHGEF18 ARHGEF6 ARID1A ARID4A ARID4B ARID5A ARIH1 ARL14EP ARL2 ARL4A ARL4C ARL5A ARL6IP1 ARL6IP5 ARLN ARPC1B ARPC5 ARPP19 ARRB2 ARRDC2 ASAP1 ASCC3 ASF1A ASH1L ASXL2 ATAD2B ATF7IP ATF7IP2 ATL3 ATM ATP11B ATP13A3 ATP1B3 ATP2B4 ATP5IF1 ATP5MC2 ATP5MC3 ATP5ME ATP5PB ATP5PD ATP5PF ATP6V0C ATP6V0E1 ATP6V1E1 ATP6V1F ATP8B2 ATR ATRX ATXN2 ATXN7 ATXN7L3B AZIN1 B2M B4GALT1 BACC1 BANF1 BAZ1B BCL10 BCL11B BCL9L BCLAF1 BDP1 BICDL1 BIN1 BIN2 BIRC3 BIRC6 BLOC1S1 BLOC1S4 BLTP1 BMI1 BOD1L1 BPTF BRD1 BRD2 BRD7 BST2 BTF3 BTG2 BTN3A2 C14orf119 C16orf54 C18orf32 C1orf162 C1orf56 C21orf91 CAB39 CACYBP CALCOCO2 CALM1 CALM2 CAND1 CANX CAPN2 CAPN7 CAPRIN1 CAPZA1 CAPZB CARD16 CARD8 CASC3 CASD1 CASP2 CASP8AP2 CAST CBL CBR1 CBX1 CBX3 CBX5 CCDC107 CCDC12 CCDC186 CCDC28A CCDC47 CCDC59 CCDC66 CCDC82 CCDC85B CCDC88C CCDC90B CCL28 CCND2 CCND3 CCNI CCNL1 CCPG1 CCR7 CCT3 CCT5 CCT6A CD164 CD2 CD247 CD28 CD2AP CD3D CD3E CD3G CD4 CD40LG CD46 CD47 CD48 CD52 CD55 CD6 CD63 CD69 CD74 CD84 CD96 CDC25B CDC26 CDC40 CDC42SE1 CDC42SE2 CDC50A CDC5L CDC73 CDK12 CDK2AP2 CDKN1B CDV3 CEBPZ CELF2 CEMIP2 CENPC CENPK CEP170 CEP290 CEP350 CERS6 CERT1 CFAP298 CFAP97 CFDP1 CFLAR CGGBP1 CHCHD1 CHCHD10 CHCHD2 CHD1 CHD2 CHD3 CHD4 CHD6 CHD8 CHMP1B CHMP2A CHMP2B CHMP3 CHORDC1 CHRAC1 CHTOP CHURC1 CIAO1 CIAO2A CIAO2B CIAPIN1 CIB1 CIRBP CISH CITED2 CITED4 CKLF CLEC2B CLIC1 CLINT1 CLIP1 CLK1 CLN3 CLN5 CLSTN1 CLTA CLTC CMC1 CMC2 CMTM8 CNIH4 CNPY2 CNTRL COA4 COA6 COA8 COG5 COIL COMMD8 COPB2 CORO1A CORO1B COX16 COX17 COX5B COX6A1 COX7B COX8A COXFA4 CPNE3 CPSF2 CREBBP CREBL2 CRIP1 CRIPT CRYBG1 CS CSGALNACT2 CSNK1A1 CSNK2A2 CSTB CTCF CTDNEP1 CTDSP2 CTDSPL2 CTSB CTSS CTSW CUL3 CWC15 CWC25 CXCR4 CYB5B CYBA CYBC1 CYFIP2 CYLD CYSLTR1 CYTH1 CYTIP CZIB DAD1 DAZAP1 DBI DCAF7 DCP2 DCTN1 DCUN1D1 DDIT4 DDX18 DDX21 DDX23 DDX24 DDX39B DDX3Y DDX42 DDX46 DEK DENND11 DENND2D DGKA DHX36 DHX38 DHX9 DIAPH1 DICER1 DMAC1 DMTF1 DNAJA1 DNAJB14 DNAJC1 DNAJC10 DNAJC15 DNAJC19 DNAJC21 DNAJC4 DNAJC8 DNMT1 DOCK10 DOCK11 DOCK2 DOCK8 DOCK9 DOK2 DPEP2 DPM1 DPY30 DUS1L DUSP2 DUT DYNC1H1 DYNLL1 DYNLT1 DYNLT3 DYRK2 ECHS1 ECI2 EDEM1 EEA1 EEF1A1 EEF1B2 EEF1D EEF1G EFCAB14 EGLN1 EGLN2 EHD1 EID2 EIF1 EIF1AY EIF2S2 EIF3A EIF3D EIF3F EIF3L EIF4A1 EIF4A2 EIF4B EIF4E3 EIF4EBP2 EIF4G1 EIF4G2 EIF5B ELF1 ELK3 ELK4 EMB EMC6 EMG1 EML4 EMP3 ENY2 EP300 EPC2 EPRS1 EPSTI1 ERAP1 ERAP2 ERCC5 ERCC6L2 ERICH1 ERP29 ERVK3-1 ESCO1 ESYT1 ETNK1 ETS1 EVI2A EVI2B EVL EXOC5 EXOG EZR F8A1 FAM107B FAM120A FAM133B FAM13B FAM174C FAM199X FAM217B FAM76B FAM78A FAU FBL FBXO11 FBXO32 FBXO34 FBXW7 FDFT1 FEM1B FGFR1OP2 FHIT FKBP2 FKBP8 FLI1 FLNA FMC1 FMR1 FNBP1 FNBP4 FNDC3A FOSB FOXJ3 FOXN3 FRYL FTH1 FXYD5 FYB1 G3BP1 GABARAP GABARAPL2 GADD45A GAPDH GATA3 GBP1 GBP2 GBP4 GBP5 GCSAM GGNBP2 GIGYF2 GIMAP1 GIMAP2 GIMAP4 GIMAP5 GIMAP6 GIMAP7 GIMAP8 GLG1 GLIPR1 GLRX GLS GLYR1 GNA13 GNAQ GNAS GNB1 GNG10 GNG2 GNG5 GNL3L GNLY GOLGA2 GOLGA3 GOLGA4 GOLGB1 GOPC GPAA1 GPATCH11 GPATCH2 GPBP1 GPR171 GPR174 GPR183 GPR65 GPRIN3 GPS2 GPSM3 GPX4 GPX7 GRAMD1A GRAP2 GRHPR GSPT1 GTF2A2 GTF2H5 GTF2I GTF3C6 GTPBP8 GYPC H1-2 H1-3 H1-4 H2AC20 H2AC6 H2AZ1 H2AZ2 H3-3A H3C4 H4C3 HBB HCFC1 HDLBP HECA HELB HELZ HERC2 HERC3 HERPUD1 HEXD HEXIM1 HIKESHI HINT1 HIPK2 HIPK3 HIRIP3 HIVEP2 HLA-B HLA-C HLA-F HMGN4 HNRNPA0 HNRNPA2B1 HNRNPA3 HNRNPAB HNRNPC HNRNPDL HNRNPF HNRNPH1 HNRNPL HNRNPR HNRNPU HNRNPUL2 HOOK3 HOXB2 HP1BP3 HRH2 HSD17B11 HSP90AA1 HSP90B1 HSPD1 HSPE1 HSPH1 HUWE1 ICA1L ICAM2 ICAM3 ICE1 ID2 ID3 IDS IER2 IER5 IFI16 IFI44L IFI6 IFITM1 IFNAR1 IFNAR2 IGF2R IGFLR1 IKZF3 IL10RA IL10RB IL27RA IL2RG IL6R ILF2 INO80D INPP4B IP6K1 IPO7 IQGAP1 IQGAP2 IQSEC1 IRF1 IRF2 IRF2BP2 IRF7 ISCA2 ISCU ISG15 ITGA4 ITGAL ITGB1 ITGB1BP1 ITGB2 ITK ITPR1 ITPR2 ITSN2 IVNS1ABP IWS1 JADE1 JADE2 JAK3 JOSD1 JPT1 JUN JUNB JUND KANSL1 KAT6A KAT6B KDM2A KDM3A KDM5A KDM5B KGD4 KIAA0040 KIAA1143 KIDINS220 KIF2A KIF5B KLF12 KLF13 KLF2 KLF6 KLF9 KLHL28 KMT2A KMT2C KMT2E KMT5B KPNB1 KRT10 KRTCAP2 KTN1 LAMP1 LAMTOR2 LAMTOR3 LAMTOR4 LAMTOR5 LAPTM5 LARP1 LARP4B LARP7 LARS1 LATS1 LBH LBR LCP1 LDHB LEF1 LENG1 LENG8 LEO1 LEPROTL1 LIMD2 LIME1 LIMS1 LIN7C LIX1L LMAN1 LMBRD1 LNPEP LPAR6 LPIN2 LPP LRPPRC LRRC75A LRRC8C LRRFIP1 LRRN3 LSM10 LSM6 LSM8 LSP1 LTB LTN1 LUC7L2 LY6E LY75 LYRM4 LYRM9 LYSMD2 LYZ LZIC MACF1 MAGOHB MALT1 MAML2 MAN1A2 MAN2A1 MANF MAP3K1 MAP3K12 MAP3K2 MAP3K4 MAP4 MAPK1 MAPK14 MAPRE2 MARCHF7 MARF1 MAT2A MAT2B MBD2 MBNL1 MBP MBTPS1 MCL1 MCUB MDFIC MDH2 MDN1 MED1 MED11 MED13 MED13L MED17 MED21 MED28 MESD METTL4 MFAP1 MFNG MGA MGST3 MIA2 MIA3 MICOS10 MICOS13 MID1IP1 MIEN1 MIER1 MIF MITD1 MKLN1 MLEC MMGT1 MMP24OS MNAT1 MOB1A MOB3A MOB4 MON1B MORC2 MORC3 MPC2 MPHOSPH10 MPHOSPH8 MPLKIP MPRIP MR1 MRFAP1 MRFAP1L1 MRPL11 MRPL14 MRPL17 MRPL18 MRPL27 MRPL32 MRPL34 MRPL35 MRPL36 MRPL38 MRPL46 MRPL50 MRPL51 MRPL52 MRPL57 MRPS16 MRPS24 MRPS26 MRPS28 MRPS31 MRPS33 MRPS6 MSH6 MSL1 MSL2 MSN MT-ATP6 MT-CO1 MT-CYB MT-ND1 MT-ND2 MT-ND3 MT-ND4 MT-ND5 MT-ND6 MTDH MTHFS MTLN MTPN MTRFR MYC MYCBP2 MYH9 MYL12A MYL6 MYLIP MYSM1 MZT2B N4BP2 N4BP2L2 NAA50 NACA NAGK NAP1L1 NAPG NASP NCBP2AS2 NCF1 NCK2 NCKAP1L NCOA2 NCOA4 NCOR1 NCOR2 NDFIP1 NDUFA11 NDUFA12 NDUFA13 NDUFA3 NDUFA6 NDUFA7 NDUFAB1 NDUFAF3 NDUFAF4 NDUFAF8 NDUFB2 NDUFB3 NDUFB4 NDUFB6 NDUFB7 NDUFB8 NDUFB9 NDUFC2 NDUFS4 NDUFS5 NDUFS6 NDUFV2 NEDD8 NEK7 NFATC2 NFKB1 NFKBIA NFKBIZ NFYB NGRN NHERF1 NIN NIPAL3 NIPBL NKG7 NLRC3 NME2 NME4 NMI NMRK1 NNT NOC3L NOL12 NOL7 NOL8 NOP10 NOP14 NOP53 NPAT NPC2 NPEPPS NPHP3 NRBF2 NSD1 NSD3 NSF NUCLEOLIN NUDT21 NUFIP2 NUMA1 NUP214 NUP50 NUP98 OAS2 OAZ1 OPTN ORAI1 ORMDL2 OSBPL8 OST4 OTUD4 OTULIN P2RY10 PAFAH1B1 PAG1 PAGR1 PAK2 PAN3 PAPOLA PAQR8 PARK7 PARP1 PARP14 PARP4 PASK PAXBP1 PBRM1 PCBP1 PCBP2 PCED1B PCM1 PCNA PCNX1 PCYOX1 PDCD10 PDCD5 PDCD7 PDE4B PDE4DIP PDE7A PDK3 PDS5A PFDN2 PFDN5 PFDN6 PFN1 PGGHG PGP PGRMC2 PHAX PHB1 PHF1 PHF10 PHF3 PHF5A PHF6 PHPT1 PIBF1 PICALM PIGBOS1 PIK3C2A PIK3IP1 PIK3R1 PIKFYVE PIM1 PIM2 PJA2 PKIA PKN1 PKN2 PLA2G12A PLAAT4 PLAC8 PLCG2 PLCL2 PLEKHA2 PLEKHA3 PLK3 PLP2 PLPBP PLSCR3 PNP PNPLA2 PNRC2 POGK POGZ POLD4 POLE4 POLR1H POLR2A POLR2B POLR2C POLR2J POLR2J3 POLR3D POLR3K POM121C PPA1 PPIA PPIL3 PPIL4 PPIP5K2 PPM1G PPP1R10 PPP1R12A PPP1R15A PPP1R15B PPP2R5C PPP2R5E PPP4R3A PPP4R3B PPTC7 PRDM1 PRDM2 PRDX1 PRDX2 PRDX3 PRDX5 PRDX6 PREPL PRKACB PRKAG2 PRKCA PRKDC PRORP PRP4K PRPF40A PRPF8 PRR12 PRR14L PRRC2B PRRC2C PSD4 PSIP1 PSMA2 PSMA3 PSMA4 PSMA5 PSMA6 PSMA7 PSMB1 PSMB10 PSMB4 PSMB7 PSMB8 PSMB9 PSMC4 PSMD9 PSME2 PTBP3 PTEN PTGES3 PTMA PTPN11 PTPN4 PTPRC PTTG1IP PUM2 PUM3 PURA PWWP2A PYCARD PYHIN1 PYROXD1 QKI R3HDM4 RAB10 RAB14 RAB1B RAB27A RAB2A RAB5B RAB5IF RAB6A RAB8B RAB9A RABEP1 RABGAP1L RAC2 RAD21 RAD50 RALA RALBP1 RANBP2 RANBP6 RAP2B RAPGEF6 RASA2 RASA3 RASA4 RASGRP1 RASGRP2 RB1CC1 RBIS RBL1 RBL2 RBM12 RBM12B RBM26 RBM27 RBM3 RBM33 RBM38 RBM39 RBM4 RBMS1 RBX1 RC3H2 RCOR3 RDH11 RECQL REEP5 RESF1 REST RETREG1 REV3L RFXANK RGCC RGL4 RGS10 RIF1 RIGI RILPL2 RIPOR2 RLIM RMDN1 RNASEH2C RNASEK RNASET2 RNF126 RNF168 RNF169 RNF19A RNF20 RNF213 RNF216 RNF38 RNF4 RNF5 RNF7 RO60 ROCK1 ROCK2 RPA2 RPA3 RPAIN RPL10 RPL10A RPL11 RPL12 RPL13 RPL13A RPL15 RPL17 RPL18 RPL18A RPL19 RPL21 RPL22 RPL23 RPL23A RPL24 RPL26 RPL26L1 RPL27 RPL27A RPL28 RPL3 RPL30 RPL31 RPL34 RPL35 RPL35A RPL36 RPL36A RPL36AL RPL37 RPL38 RPL39 RPL4 RPL7 RPL7A RPL7L1 RPL8 RPL9 RPLP0 RPLP1 RPLP2 RPP21 RPP25L RPP38 RPRD2 RPS10 RPS11 RPS12 RPS14 RPS15 RPS15A RPS16 RPS17 RPS18 RPS19 RPS19BP1 RPS2 RPS20 RPS23 RPS24 RPS26 RPS27A RPS27L RPS28 RPS29 RPS3 RPS3A RPS4Y1 RPS5 RPS6 RPS6KA3 RPS6KB1 RPS7 RPS8 RPS9 RSBN1 RSBN1L RSRC2 RSRP1 RWDD3 RYBP S100A10 S100A11 S100A4 S100A6 S100A8 S1PR1 S1PR4 SAE1 SAMD1 SAMD9 SAMHD1 SARAF SARNP SART3 SCAF11 SCAF8 SCFD1 SCML1 SDF2 SDF2L1 SDHAF1 SDHD SEC11A SEC31A SEC61B SELENOF SELENOH SELENOM SELENOT SELENOW SELPLG SEM1 SENP6 SENP7 SEPTIN1 SEPTIN2 SEPTIN6 SEPTIN7 SEPTIN9 SERBP1 SERINC1 SERP1 SERPINB6 SERPINB9 SERTAD2 SESN1 SESN3 SETD2 SETX SF1 SF3A2 SF3B1 SF3B5 SF3B6 SFT2D1 SFT2D2 SFXN1 SGSM3 SH3BGRL3 SH3BP5 SH3GLB1 SH3KBP1 SHFL SHPRH SIKE1 SIRAL2 SIRT1 SIT1 SKAP1 SKI SKIC3 SKP1 SLAIN2 SLC12A6 SLC16A7 SLC25A11 SLC2A4RG SLC30A7 SLC38A1 SLC38A2 SLC39A10 SLC40A1 SLC5A3 SLC7A6OS SLC8B1 SLF2 SLFN5 SLK SMAD4 SMAP1 SMARCA5 SMARCC2 SMARCE1 SMC1A SMC3 SMC5 SMCHD1 SMG1 SMG6 SMIM30 SMURF2 SNAPC5 SNRK SNRNP200 SNRPA SNRPD1 SNRPD2 SNRPE SNRPG SNU13 SNX1 SNX20 SOCS1 SOCS3 SOD1 SOD2 SON SORL1 SOS1 SOS2 SP1 SP110 SP140 SP3 SP4 SPAG7 SPAG9 SPART SPATA13 SPCS2 SPCS3 SPEN SPN SPOCK2 SPOP SPPL2A SPTAN1 SPTBN1 SPTY2D1 SRGN SRP19 SRRM2 SRSF3 SRSF5 SS18L2 SSB SSBP3 SSR4 ST6GAL1 STAG2 STARD7 STAT1 STAT5B STAT6 STIM2 STIP1 STK10 STK26 STN1 STRN STX16 STX17 STXBP3 SUB1 SUCLG1 SUCO SUDS3 SUGP2 SUMF2 SUMO2 SUPT16H SUPT3H SUPT4H1 SUSD3 SUZ12 SVIL SYNCRIP SYNE1 SYNE2 SYNRG SYS1 TAB2 TAF7 TAGAP TAOK1 TAPBP TARDBP TARS1 TASOR TASOR2 TAX1BP1 TBC1D10A TCEA1 TCF25 TCF7 TCHP TCP1 TDG TERF1 TERF2 TERF2IP TES TESPA1 TFAM TGFB1 TGIF1 TGOLN2 TGS1 THAP1 THAP11 THAP5 THEM4 THOC3 THRAP3 THUMPD1 THUMPD3 TIA1 TIAM1 TIMM10B TIMP1 TIPE2 TLE4 TLE5 TLK1 TLK2 TLN1 TM9SF3 TMBIM4 TMC6 TMCO1 TMED5 TMEM107 TMEM131 TMEM167A TMEM170A TMEM204 TMEM208 TMEM223 TMEM259 TMEM33 TMEM35B TMEM50A TMEM50B TMEM63A TMEM65 TMOD3 TMPO TMSB10 TMSB4X TNFAIP3 TNFAIP8 TNFRSF1B TNFSF10 TNFSF8 TNIK TNKS2 TOB1 TOMM20 TOMM22 TOMM5 TOMM6 TOMM7 TOMM70 TOP1 TOP2B TOPBP1 TOR1AIP2 TP53 TPM3 TPM4 TPP1 TPR TPRKB TPT1 TRABD TRABD2A TRAF3IP3 TRANK1 TRAPPC1 TRAPPC10 TRAPPC4 TRAPPC5 TRDMT1 TRIB2 TRIM14 TRIM38 TRIM4 TRIM44 TRIM52 TRIM59 TRIM73 TRIP11 TRIP12 TRMT11 TRMT112 TRMT6 TRNT1 TRPM7 TRRAP TSC22D3 TSHZ2 TSLIG2 TSPAN14 TSPAN18 TSPO TSPYL1 TSPYL2 TTC1 TTC3 TTC32 TTN TUBA1A TUBA1B TUBB4B TUG1 TULP4 TUT4 TUT7 TXK TXNIP TYW3 UBA52 UBALD2 UBAP2L UBE2K UBE2L3 UBE2Q1 UBE2Q2 UBE2V1 UBE4A UBL5 UBQLN1 UBR2 UBTF UBXN1 UBXN4 UCHL5 UCP2 UFD1 UFL1 UFM1 UGCG UGP2 UHMK1 UHRF2 UNC50 UPF1 UPF2 UPK3BL1 UPP1 UQCC5 UQCR10 UQCRB UQCRH USE1 USF2 USF3 USP1 USP10 USP14 USP16 USP22 USP24 USP25 USP34 USP47 USP48 USP7 USP9X USP9Y UTP23 UTRN UTY UXT VAMP2 VAMP5 VAMP8 VBP1 VCPIP1 VEZF1 VIM VMA21 VPS13C VPS13D VPS36 VPS4B VSIR VTA1 WAC WAPL WBP4 WDR33 WDR48 WDR74 WDR82 WIPF1 WIPF2 WNK1 WWP1 XBP1 XIAP XPC XPO1 XRCC5 XRN1 YME1L1 YPEL2 YPEL3 YTHDC1 YWHAB YWHAE YWHAZ YY1 ZAP70 ZBED5 ZBTB1 ZBTB11 ZBTB18 ZBTB20 ZBTB24 ZBTB4 ZBTB44 ZC3H12D ZC3H13 ZC3H14 ZC3H15 ZC3H18 ZC3H6 ZC3H8 ZCCHC8 ZCCHC9 ZCRB1 ZDHHC20 ZFAND6 ZFC3H1 ZFP36 ZFP36L1 ZFP36L2 ZFP91 ZFX ZGPAT ZNF106 ZNF138 ZNF141 ZNF148 ZNF217 ZNF24 ZNF292 ZNF33A ZNF414 ZNF506 ZNF518A ZNF585A ZNF638 ZNF644 ZNF652 ZNF675 ZNF706 ZNF708 ZNF721 ZNF737 ZNF770 ZNF800 ZNF830 ZNF91 ZNHIT6 ZYG11B ZZEF1

Column: CTM2-13-e1503-s003.xlsx-CD4memory_PDDMvsH-Unnamed_0
Caption: and PDDM, we investigated the DEGs for each cell type (Figure 2A and Tables **S3**)  Supporting information  Click here for additional data file
Genes (909): ABCD2 ABCF1 ABHD14B ABLIM1 ABO ABTB1 ACADVL ACAP2 ACBD3 ACIN1 ACLY ACTB ACTN1 ACTR2 ADSL AGGF1 AHCTF1 AHNAK AHR AK5 AKAP13 AKAP9 AKR1B1 ALYREF ANKHD1 ANKIB1 ANKRD12 ANKRD55 ANTKMT ANTXR2 ANXA11 ANXA2 ANXA5 AP2M1 AP3M2 APBA2 APBB1IP APC APOL6 ARCN1 ARF5 ARGLU1 ARHGAP25 ARHGDIB ARHGEF1 ARHGEF18 ARID1A ARID5A ARL5A ARL6IP1 ARL6IP4 ARL6IP5 ARPC1B ARPC5 ARPP19 ARRDC2 ASCC3 ATF7IP ATL3 ATM ATP11B ATP13A3 ATP1A1 ATP2B1 ATP2B4 ATP5F1E ATP5MC2 ATP5ME ATP5MG ATP6V0C ATP6V0E1 ATP8B2 ATR ATRX ATXN7 ATXN7L3B BACC1 BCL10 BCL11B BDP1 BIN1 BIRC6 BMI1 BOD1L1 BORCS5 BPTF BRD1 BRD2 BROX BSG BST2 BTF3 BTG1 C12orf57 C12orf75 C18orf32 C1orf56 C21orf91 CAB39 CALCOCO2 CALM1 CALM2 CAPRIN1 CARD8 CASP8AP2 CAST CBL CBX1 CBX5 CCDC107 CCDC186 CCDC6 CCDC88C CCND2 CCND3 CCNI CCNL1 CCR7 CD164 CD2 CD226 CD2AP CD37 CD3D CD3E CD3G CD46 CD48 CD55 CD6 CD69 CD7 CD74 CD81 CD82 CDC42EP3 CDC42SE1 CDC73 CDK12 CDK2AP2 CDV3 CELF2 CENPK CEP170 CEP350 CERS6 CERT1 CFAP97 CFL1 CHCHD1 CHD2 CHD4 CHD6 CHORDC1 CHURC1 CIAO2A CIAO2B CIRBP CKLF CLIC1 CLN3 CLTC CMC1 CMTM7 CMTM8 COA6 COA8 CORO1A CORO1B COTL1 COX16 COX6B1 COX7C COXFA4 CPNE3 CPSF2 CREB3L2 CRIP1 CRIPT CRYBG1 CSNK1A1 CTCF CTDNEP1 CTLA4 CTSW CUTA CXCR4 CYFIP2 CYLD CYTIP CZIB DAZAP1 DDIT4 DDX23 DDX39B DDX3Y DDX46 DEK DENND10 DENND11 DGKA DHX36 DIAPH1 DMAC2L DNAJA1 DNAJC10 DOCK10 DOCK2 DOCK8 DPEP2 DPM1 DUSP1 DUSP2 DYNC1H1 DYNLL1 DYNLT1 EDEM3 EEF1A1 EEF1D EEF1G EEF2 EFCAB14 EGLN2 EHD1 EID1 EIF3D EIF3E EIF3F EIF3H EIF3L EIF4A1 EIF4A2 EIF4E3 EIF4EBP2 EIF4G2 ELF1 ELK3 EMB EMP3 EPC2 EPS15 EPSTI1 ERAP2 ERCC5 ERCC6L2 ERVK3-1 ETNK1 EVI2A EVI2B EVL F8A1 FAAP20 FAM107B FAM174C FAM199X FAU FBXO32 FBXO34 FHIT FKBP2 FKBP8 FLNA FNBP1 FNDC3A FOS FOSB FOXJ3 FRYL FTH1 FTL FUBP1 FXYD1 FXYD5 G3BP1 GABARAP GADD45A GAPDH GBP1 GBP3 GBP5 GET3 GIMAP4 GIMAP5 GIMAP7 GIMAP8 GLIPR1 GLRX GLS GNA13 GNG10 GNL3L GOLGA3 GOLGA4 GOLGB1 GOLM2 GPATCH2 GPR174 GPRIN3 GPS2 GPSM3 GRAMD1A GRK6 GSTK1 GTF2A1 GYPC H1-10 H1-2 H1-3 H1-4 H2AC20 H2AC6 H2AZ2 H3-3A H3C4 H4C3 H4C5 HBB HELB HELZ HEXD HIPK3 HIVEP2 HLA-B HLA-C HLA-F HMGN4 HNRNPA0 HNRNPA3 HNRNPC HNRNPDL HNRNPL HNRNPR HNRNPU HNRNPUL2 HP1BP3 HSD17B11 HSP90AA1 HSP90B1 HSPD1 HSPE1 HSPH1 HTT HUWE1 ICE1 ICOS ID2 ID3 IER5 IFI44L IFIH1 IFITM1 IFNAR2 IGF2R IGFLR1 IKZF3 IL10RA IL10RB IL6R ILF2 ILRUN INO80 INPP4B IPO7 IQGAP1 ITGA4 ITGAL ITGB1 ITPR1 ITPR2 ITSN2 IWS1 JAK1 JUNB JUND KAT6A KAT6B KDM5A KDM5B KIAA0040 KIAA0232 KIF2A KLF13 KLF2 KLF9 KLHL6 KLRB1 KMT2A KMT2C KRR1 KRTCAP2 LAMP1 LAPTM5 LARS1 LBR LCP1 LDHB LENG8 LEPROTL1 LGALS1 LIMD2 LIME1 LITAF LMAN1 LNPEP LPAR6 LPGAT1 LPIN2 LRRC75A LSM6 LSM8 LSP1 LSR LTB LUC7L2 LUC7L3 LY6E LY75 MACF1 MAF MAN2B1 MAP3K1 MAP3K2 MAP3K4 MAP4 MARCKSL1 MAT2B MBD2 MBNL1 MDFIC MDH2 MDN1 MED1 MED13L MED17 MESD MFAP1 MFHAS1 MGA MICOS10 MICOS13 MIER1 MIF MOB1A MOB3A MORC3 MPHOSPH8 MRPL34 MRPL38 MRPL51 MRPS24 MRPS28 MSN MT-ATP6 MT-CO1 MT-ND1 MT-ND2 MT-ND3 MT-ND4 MT-ND5 MT-ND6 MTHFS MTLN MTPN MYCBP2 MYH9 MYL6 MYLIP MYSM1 NAP1L1 NAPA NCBP2AS2 NCOR2 NDFIP1 NDUFA13 NDUFA3 NDUFA7 NDUFB3 NFKBIA NFKBIZ NFYB NGRN NIBAN1 NIN NLRC3 NME2 NME4 NOL12 NOL7 NOP10 NPHP3 NR4A2 NSL1 NUDT21 NUFIP2 NUP42 NUTF2 OAZ1 OSBPL11 OSBPL8 PABPC1 PAFAH1B1 PAG1 PAGR1 PAK2 PANK3 PARP1 PARP14 PARP4 PAXBP1 PCM1 PCNA PCNX1 PDCD10 PDE4B PDE7A PDK3 PFN1 PGP PHB2 PHF3 PHF6 PHPT1 PIK3IP1 PIK3R1 PIM1 PIM2 PIP4K2A PJA2 PLAAT4 PLCG2 PLEKHA3 PLK3 PLSCR3 PNPLA2 PNRC2 POLD4 POLR2B POLR2J3 PPDPF PPIL4 PPP1CA PPP1R12A PPP1R15B PPP2R1A PPP4R3B PRKACB PRKDC PRORP PRP4K PRPF8 PRR14L PRRC2B PRRC2C PSMA2 PSMA5 PSMA6 PSMA7 PSMB10 PSMB4 PSMB9 PSMD9 PTBP3 PTPN11 PTPRC PUM2 PYHIN1 R3HDM4 RAB10 RAB11FIP1 RAB2A RAB4B RAB5IF RAB6A RAB8B RACK1 RAD50 RALA RAMAC RANBP2 RANBP6 RAP2B RAPGEF6 RASGRP1 RBIS RBM27 RBM3 RBM33 RBM38 RBM4 RECQL REEP5 RESF1 REST REV3L RFFL RGS1 RHBDD2 RIF1 RIGI RLIM RMP64 RNASEK RNF169 RNF213 RNF38 RO60 ROCK1 RPAP2 RPL10 RPL11 RPL12 RPL13 RPL13A RPL14 RPL15 RPL17 RPL22 RPL23 RPL23A RPL26 RPL27 RPL27A RPL28 RPL29 RPL3 RPL30 RPL31 RPL32 RPL34 RPL35 RPL35A RPL36 RPL36A RPL36AL RPL37 RPL37A RPL39 RPL4 RPL41 RPL5 RPL6 RPL7 RPL8 RPL9 RPLP2 RPP21 RPP25L RPS10 RPS11 RPS12 RPS13 RPS15 RPS15A RPS16 RPS17 RPS18 RPS19 RPS2 RPS20 RPS21 RPS24 RPS25 RPS26 RPS27 RPS27A RPS28 RPS29 RPS3A RPS4X RPS5 RPS6 RPS6KA3 RPS8 RPSA RSBN1L RSRC2 RUNX1 RWDD3 S100A10 S100A11 S100A4 S100A6 S1PR1 S1PR4 SACS SAMD1 SAMHD1 SARAF SARNP SCAF11 SEC61B SELENOH SELL SELPLG SENP6 SENP7 SEPTIN1 SEPTIN2 SEPTIN6 SEPTIN7 SEPTIN9 SERBP1 SERF2 SERPINB9 SETD2 SETX SF1 SF3A2 SF3B1 SH3BGRL3 SH3KBP1 SHFL SIKE1 SIRAL2 SIRT1 SIT1 SKIC3 SLAIN2 SLC2A3 SLC30A7 SLC38A1 SLC38A2 SLC5A3 SLC66A3 SLC71A1 SLC7A6OS SLF2 SLFN5 SMAD4 SMARCA5 SMARCE1 SMC3 SMCHD1 SMG1 SMIM30 SNX6 SOCS1 SOCS3 SORL1 SOS1 SP100 SP3 SPAG9 SPART SPATA13 SPCS3 SPN SPNS1 SPTAN1 SRP19 SRRM2 SRSF3 SRSF5 SSB ST6GAL1 STAG2 STARD7 STAT1 STK26 STRN STX16 SUDS3 SUZ12 SVIL SVIP SYNCRIP SYNE2 SYNRG TAF7 TAGAP TAGLN2 TAOK1 TARDBP TASOR TASOR2 TATDN1 TAX1BP1 TBC1D2B TCEA1 TCF25 TCHP TECR TERF2IP TES TGIF1 TGOLN2 THAP12 TIMP1 TLE5 TLN1 TM9SF3 TMA7 TMBIM4 TMC6 TMED5 TMEM35B TMEM60 TMEM63A TMOD3 TMPO TMSB10 TMSB4X TNFAIP3 TNFRSF1B TNFRSF4 TNFSF10 TNFSF8 TNIK TOB2 TOMM22 TOMM5 TOMM6 TOP1 TOP2B TOPBP1 TPM3 TPM4 TRAF5 TRANK1 TRAPPC5 TRIM52 TRIM59 TRIM69 TRIM73 TRIP11 TRIP12 TSC22D3 TSPAN18 TTC3 TUG1 TULP4 TUT4 TXK TXN TXNIP UBALD2 UBC UBE2V1 UBQLN1 UBR2 UBTF UBXN4 UCP2 UGP2 UHMK1 UPK3BL1 USF2 USP1 USP10 USP34 USP7 USP9Y UTRN UTS2 VAMP2 VAMP8 VCL VCPIP1 VIM VPS13C VPS36 VPS4B VPS51 VSIR WAC WDR82 WIPF1 WNK1 WWP1 XBP1 XPC XPO1 XRCC5 XRCC6 XRN1 YME1L1 YPEL3 YTHDC1 YTHDF3 YWHAG YWHAZ YY1 ZAP70 ZBTB1 ZBTB11 ZBTB20 ZBTB24 ZBTB4 ZBTB44 ZDHHC20 ZFAND2B ZFP36 ZFP36L1 ZFP36L2 ZFP91 ZGPAT ZNF107 ZNF141 ZNF217 ZNF292 ZNF33A ZNF407 ZNF506 ZNF585A ZNF638 ZNF737 ZNF770 ZNF830 ZNRD2
